Gene lists read by software from the paper's tables and supplementary files (Rummagene). Names were converted to human gene symbols, whatever the organism studied; row order is not kept.

Genes (37): HMGA1, CDH13, AFAP1, ITGB1, ASAP1, MAPK10, TCERG1L, RNF157, PMM1, PSD3, MAPK4, PDE10A, PRSS55, SPNS3, ULK4, FHOD3, GRM8, CUBN, TRPV1, NKAIN2, HSPB8, A2ML1, CDC14A, PTPN13, PRKN, COL23A1, CTNND2, DDX4, DIAPH3, SYT9, NWD2, CLEC19A, TMPRSS15, PPP4R4, ANKEF1, PRR16, RHEBL1
Column: fgene-12-629049.nxml--Gene
Caption: AC, 1.05E−05 for CC, 9.60E−06 for RW, and 1.01E−05 for CW. As shown in **Table 3**  Significant SNPs and associated genes for seven body size traitsCDH13PRKNENSSSCG00000028461ULK4NWD2CTNND2CLEC19AA2ML1HSPB8CDC14ATMPRSS15PSD3ENSSSCG00000041157ENSSSCG00000050693ENSSSCG00000045916ENSSSCG00000043714GRM8ENSSSCG00000049499PMM1SPNS3ENSSSCG00000036217ASAP1PRR16ENSSSCG00000004081GeneAFAP1PRSS55RHEBL1ENSSSCG00000044937ENSSSCG00000033385ENSSSCG00000008250Metazoa_SRPPDE10AFHOD3ITGB1ANKEF1ENSSSCG00000051343ENSSSCG00000016791RNF157ENSSSCG00000042029CUBNENSSSCG00000050984ENSSSCG00000011121SYT9NKAIN2DIAPH3ENSSSCG00000046085ENSSSCG00000039883MAPK4PTPN13MAPK10PPP4R4ENSSSCG00000051786COL23A1TCERG1LTRPV1DDX4ENSSSCG00000002464U6ENSSSCG00000032905ENSSSCG00000042273ENSSSCG00000049751ENSSSCG00000033403ENSSSCG00000049229HMGA1

Genes (15): KIF7, WDR93, RETREG1, ANO4, TRIML1, PEX11A, GMDS, PARVA, KCNK9, ZFP42, SIL1, RHCG, TRIML2, TRAPPC9, TICRR
Column: Table_1.DOCX-0-Gene
Caption: SNPs with a larger proportion of explanatory genetic variance were retained for further analysis (**Supplementary Table 1**)  Click here for additional data file

Genes (11): KCNAB3, CHD3, CNTROB, KDM6B, ALOX15B, E2F3, TMEM88, GUCY2D, MUC13, PSD3, RNF227
Column: Table_1.DOCX-1-Gene
Caption: SNPs with a larger proportion of explanatory genetic variance were retained for further analysis (**Supplementary Table 1**)  Click here for additional data file

Paper: PMC8283822
